Gene lists read by software from the paper's tables and supplementary files (Rummagene). Names were converted to human gene symbols, whatever the organism studied; row order is not kept.

Genes (6): GABRG2, DYNC1H1, TPP1, EHMT1, NF2, PIGA
Column: Data_Sheet_2.xlsx-Table_S2_molecular_function-Genes_mapped_from_input_data_set
Caption: channel genes, calcium ion channel genes, and potassium ion channel genes (detailed information in **Table S2**)  Click here for additional data file

Genes (25): SCN2A, NF2, DEPDC5, RAB39B, KCNQ2, CNTNAP2, PCDH19, CACNA1D, STXBP1, MECP2, WDR45, CNNM2, HCFC1, GABRG2, TPP1, BRWD3, PIGA, DYNC1H1, SLC6A1, EHMT1, CASK, SCN1A, TSC1, CACNA1H, CACNA1A
Column: Data_Sheet_1.xlsx-Table_S1_gene_and_CNV-Gene
Caption: targeted panel results. In all, 53.9% (47/88) were positive for gene mutations and CNVs (**Table S1**)  Click here for additional data file

Paper: PMC6527735
